Paper: PMC5987482 (part 14 of 15)
Source: Rummagene, which extracts columns of genes from supplementary tables. Genes are given as human symbols even where the study used another organism, and not in the table's order.

Column: 12864_2018_4810_MOESM4_ESM.xlsx-Diff_N-Additional_file_4_Table_S4_Isoform-_and_haplotype_specific_gene_enrichment_of_shared_DEGs_of_CCHCR1_cell_lines
Caption: different groups; DEGs shared by the Iso1, Iso3, Non-risk, or Risk cell lines (Fig. **4**)  Table S4. Isoform- and haplotype-specific gene enrichment with the shared DEGs of the CCHCR1-HEK293 cell lines. Gene enrichment analyses of DEGs shared by only the Non-risk (Diff N), Risk (Diff R), isoform 1 (Diff iso1), or isoform 3 (Diff iso3) CCHCR1cell lines (see in detail Fig. 4 Venn diagram). The DEGs shared by all the CCHCR1 cell lines (Intersection) were analyzed as well. Analyses were done using the GO and cluster analyses from DAVID and KEGG pathway analysis from WebGestalt and WebGestaltR. (XLSX 307 kb)
Genes (525): CASC3, RAB5C, CSK, MRPS26, WSB1, GIP, ECE2, FCAR, SAP25, LIPT1, MYADM, GLI3, MAML3, UTP14A, SPPL3, TMSB4Y, CDCA5, CNOT10, SUSD6, G6PC1, FKBP5, SRRT, SBSN, EPHA2, OSGEPL1, STAG3, SUPT16H, SCO1, SLC2A13, PCNX3, RILPL2, CCNYL1, FBXO36, ZNF222, FAM107B, NAF1, CNTD1, CITED4, FECH, CPT1B, NSMAF, GJA1, SPRY2, NME3, STAM2, QTGAL, ZNF619, CSNK2A3, PRPF40A, BTBD19, ZNRF2, SCYL1, DCUN1D1, RRM2, ATAD3B, TNKS, ANKLE1, NOC4L, CCL16, H4C8, ZGRF1, CKMT1A, CDC42EP1, TCF4, CTDSP1, ZNF510, APPBP2, TOMM22, TRMT9B, TRIM13, MED17, TFDP1, H4C2, ZBTB7B, ARHGEF11, PUS7, FIGNL1, SBNO2, USP7, C2orf15, ZNF461, CCDC22, LMF1, MMP13, NFKBIA, SAXO2, CSTB, ZFP69B, PCNX1, CARD10, MAPKAPK5, IGSF9B, PEX11G, MC4R, ZBTB40, PAQR5, STK11, PALM2AKAP2, MRPL12, NKX2-8, TSNAXIP1, ATP6V0C, SMTN, RPS28, ZCCHC4, PANX2, MTCH2, SHE, RUMY2, PREB, NFRKB, SCARF1, TCP1, KIAA0586, DMRTA1, TDRD1, RNF144B, KIAA1671, RASGEF1A, ERLIN1, ZZZ3, MARS2, CHN1, PDHA1, ANO5, MS4A7, HNRNPA1L2, LRFN4, RHPN1, CTU2, SCN11A, GREM1, CDC25A, AGBL3, UBE2O, HASPIN, P2RY6, EIF1, PRDX6, ZEB2, FGB, UCHL5, PCDHGA11, CDC42EP3, MACROD1, ABCC1, REXO4, C7orf57, SMO, EGR1, CHMP4B, TPD52, RRAS2, RPS2, LEAP2, L1TD1, H4C5, TENM2, TBC1D14, EIF3C, PDLIM3, ZHX2, GTF2E2, CHMP7, GCFC2, FNIP1, CPSF3, HSPA5, CHP2, PTCD1, ALDH5A1, EMCN, GOLGA6L1, B3GLCT, TLCD1, PET117, LOXL4, EPB41, TSC2, SLC7A6, CD274, TMPRSS11B, SNX29, PLEKHH3, KCNC1, H2BC11, RGS6, SETD7, COMMD5, RBBP6, NDUFAB1, ZNF225, ZC3H7B, CPSF7, ZNF426, HRK, RND3, PPIB, HS2ST1, ARFGAP2, PARP8, ATXN7, LRBA, TDRD3, AMPD2, HOXC4, HAVCR2, AR, H3C2, UNK, HS3ST3B1, ARL5B, PPP2CA, EEF2K, SYN2, IQSEC2, AMER3, NRIP3, MTIF2, NGFR, PPIL2, HOMER2, ISYNA1, LHX6, BDH1, SLC12A8, TICAM2, SLC33A1, NOL6, DLX4, STUB1, COG1, SF3A1, SMG8, ADAMTSL5, SMIM15, LTK, GALNT4, SCGB1D2, CCDC181, BCL2L1, KCTD5, PDE10A, NISCH, GRM6, IGFL4, CAMTA2, PNPLA5, USP18, SRPRB, MEIS1, NPTX2, BCL9, AXDND1, PPP2R5C, U2AF1L4, PEMT, INTS15, GET4, RPL7L1, DDX54, PCGF3, HOXD13, TNRC6A, DYM, GRTP1, DCTN1, PIH1D2, FKBP11, OSCP1, GPR135, GSK3B, PEX13, ZNF692, SLBP, CARS2, ZIK1, GSAP, SESN1, FOXC1, METTL26, PAQR6, CNRIP1, EID1, CACHD1, IL4I1, POU2F3, TP53BP1, CASS4, NACA, MLLT6, THUMPD1, GPR155, DUSP4, TINCR, AP1B1, IFI44L, FBXL18, NRN1L, SULF2, SLC35D3, MT3, TMEM214, GPRC5B, DHRS7, ZNF784, IL18BP, TJP2, KIF23, TNFRSF11A, DNAAF11, ZNF326, ADA2, MLF2, PAX3, XKR5, ERI1, TECR, KRT75, RBM26, ADA, ZRANB2, MTUS1, AHNAK2, RBBP8, FAM169A, SPAG8, GTF2F1, LHX9, DPYSL3, ZNF646, RFESD, TRAF3, DCDC1, EIF3J, H4C1, GOT2, MSTO1, RAB5IF, KAT7, CCNE1, BTBD1, RORA, RABGGTA, PLOD3, GGT7, HAGH, NCBP2, CPSF2, CYP2W1, CKMT1B, MEF2A, VDAC2, DCXR, COLEC12, SPPL2A, LRRK1, NUTM2A, CR2, MADD, DCLRE1A, SH3RF3, ST3GAL6, COQ9, NANOS1, SMARCB1, E2F5, EYA4, CCDC43, ATP1A3, MESD, SAA2-SAA4, ZNF783, MVD, PPIAL4A, ASPSCR1, SMAD3, NUDT10, GSKIP, BAGE, SERP2, MOV10, SGK1, FMN2, NRARP, GSDMC, TSPO, PRR12, PIM3, FAM120AOS, VSTM2B, AKAP8, SLC17A7, ADAT3, CLEC4E, G3BP2, SLC44A5, ALKBH6, LTV1, NBPF14, USP28, POLRMT, YEATS4, NME4, BET1L, C1orf54, DIPK2A, ALKBH1, RASGEF1C, PPP1R3E, HTT, KCNQ4, RLIG1, PARS2, ENTREP3, GATA6, TTPA, IFRD2, ZNF70, RASAL2, RUNDC3B, PXMP2, SOX2, NUDT4, RAPGEF5, GNAL, ZFYVE26, CCDC6, MOSPD3, XKR9, CD101, MAPK1IP1L, MAP3K10, MBD1, MOGS, NRG3, RAD51, ZNF239, OAF, LSM4, RNF113A, MIMS2, CC2D1A, KIF20A, GPI, ATIC, CIMIP2A, BAZ2A, ECD, PTDSS2, HOOK2, ZFHX3, RAP1GAP, CLN6, PRCC, RHOG, HES6, ECHS1, FOXD4, ZNF540, AFF1, DGKZ, FHIT, ABCA13, OXA1L, SLC25A46, FAM117A, HNRNPLL, BRI3BP, ROPN1L, PCSK2, LPCAT2, ZNF597, TBC1D32, ADAMTS4, NAA15, TBC1D4, ANAPC7, CDC34, ABRAXAS1, BRD1, SERPINB13, TYW1, TBL1X, CLCN6, FDXR, GPATCH4, SP6, C1QL4, HERC4, METTL22, PER1, ICMT, CATSPER3, CCDC137, TMIGD2, PROSER2, MYPOP, PLOD2, OSBP2, SLC35E1, SMG5, ZC3HAV1L, TEX14, AKR1B10, POFUT3, GLYR1, TP53RK, C20orf203, ZNF407, GM2A, ASZ1, KRTCAP2, HNRNPA1, TRPC5, SPOCK2, CDH11, PANK3, HEG1, RSBN1L, LRSAM1, MOCOS, SLC25A48, AP4S1, TLL1

Column: 12864_2018_4810_MOESM4_ESM.xlsx-Diff_R-Additional_file_4_Table_S4_Isoform-_and_haplotype_specific_gene_enrichment_of_shared_DEGs_of_CCHCR1_cell_lines
Genes (706): ZNF300, DDX49, GCC2, BRI3, SH3KBP1, MEX3C, ZNF532, TMEM117, AXIN2, CXADR, PGPEP1, BORCS6, RNF157, SYT17, ARHGEF6, RALGAPA2, CFAP410, MMD, FKBP8, CABLES2, STIL, SEL1L3, HPS6, LIAT1, FRMD8, IGFLR1, INTS1, HPS3, CEP126, CHST8, NEK6, TAPBP, ZNF579, ACOT1, PCSK5, RXYLT1, ERCC6L2, ETV2, UBE2R2, SIRAL2, PGBD2, FLYWCH2, KMT2A, WDR6, TBK1, MPHOSPH9, RADX, SLC7A8, ABTB3, ARL8A, DNAI4, EEIG1, CENPK, ZNRD2, KMT2C, SSH1, HAUS5, POLG2, ZNF22, RAB14, PRUNE2, GLE1, KBTBD7, ANKS6, CLDN18, MKNK1, SPIRE2, UBE2D4, GP2, EXD2, ARFGEF3, ICA1, ITGB4, KALRN, ZNF782, ELP6, ZNF48, MGA, GPR162, C19orf44, SFRP1, BRD3OS, KIF18B, RRAGB, CCDC122, ENDOG, WDR33, H1-0, DMAP1, UNC5C, KLHL9, TEAD4, SV2A, BTF3, DEPDC5, RND2, HSD17B7, PEX1, ITGB5, MRPS23, VASP, FNBP1, BANP, CPLANE1, LARP1B, TMEM144, EPHA4, ABL1, TMEM167B, KAT6B, ANKRD44, NUDT16, GJB2, REEP5, HOXA7, UTS2B, CYP26B1, POMGNT2, ITPRID2, UPF1, POLA2, CENPT, RPAP1, DCDC2, EPHX1, ARL14, KRABD3, LRIG2, CHRNB1, TWF2, FAM24B, EFR3B, UNC119, DHTKD1, NRP1, TRAPPC6A, FOXM1, GIT2, ALPK1, ZNF41, KIF7, HDAC10, MYRF, RBM24, ANKRD34B, FRMD4B, KCTD17, RCOR3, MTR, SNX30, ZMYM1, ERO1B, MYNN, IL11RA, ZC3H12D, HEMK1, RMDN1, NFKBID, TLE4, ZNF483, CLIC4, FLG2, EIF2AK4, MOB2, TTC12, KRT14, FDXACB1, PGBD5, UCP2, KDM2B, LRRC56, GSG1, FRMD4A, PABIR2, HEY1, ANKRD26, GRHPR, SLC49A4, ELAPOR2, CILK1, GBA2, SEMA4D, CGN, AFMID, POF1B, JUNB, CMTM3, IFT74, UGCG, TRNT1, ZNF799, GNPTAB, PXDN, DHRS3, ABI2, DDIT4L, YKT6, AHI1, NPR2, IQSEC1, RIPPLY3, TMF1, MACC1, PIM1, FAAP100, GRHL1, ACOT11, SIRT7, RIPK1, GTPBP3, SGPL1, RXRA, C1orf115, DENND2B, UBE2W, SLC35C1, SPIN3, ISL1, TMEM39B, KAT2B, ZNF697, SLC27A1, NCOA2, RFPL4A, MAPKAP1, RPS10, LZTS2, TRPC4AP, GEN1, PCYOX1, HEXIM2, NABP1, GALM, ACAA1, ADIPOQ, ZNF232, GNS, EFNB1, FAM114A1, CSF1, MTSS2, TMED8, STOX1, SLC38A12, EPHA5, FAM219A, GAK, QNG1, UBN2, FAT3, MRGPRX3, NKX2-4, MAGI3, NUMB, NSD2, SPATA20, MEAK7, LAMA2, TSPAN12, FAM222B, ALG6, ARHGEF37, SOX9, SLC2A8, EVI5L, ITGA4, POMT1, RPS6KA6, SLC40A1, MAP3K9, KLF12, BCL11A, GPC1, FAM131A, SFN, CCDC69, RFX5, HDAC7, ZBTB10, SLAIN2, DHX38, CIP2A, ZNF780B, NKAIN1, PROM1, TMEM245, MAGEH1, SNX14, NACC2, RALGAPB, DNAL4, ELF4, SCRN3, TESK2, CYP3A4, PRRC2B, CNTRL, HIP1, ZNF555, TWIST1, ZBTB4, STEAP1B, TRIAP1, H2AC13, ACTR5, PTBP3, SRA1, GABARAPL1, HDAC9, ACADVL, NSMCE2, PRKX, RC3H2, ZNF850, ABCB1, NRIP2, CDKL2, LRP10, RFFL, PIP4K2C, ACVR1B, HEXB, CD58, HLA-DPA1, HEXD, NFYA, LYPLA2, RTN1, UROS, CREB3, RAMP2, NID2, YTHDF3, SCN5A, SMARCAL1, HLA-E, PSMA6, LRRC14, CCDC88A, SKIL, HLA-DMA, PPP2R2C, IBTK, ZNF614, LHX2, SPATA13, PITX1, CASP6, AGPAT1, BRD10, NIP7, PHF21A, ZNF177, TMEM260, CAMK1, GAPVD1, PDE4DIP, ARL13B, SAFB2, SLCO5A1, RIC8B, SNX13, FGGY, MYO5C, LCMT2, TEP1, BEX3, KDM4C, ABCB8, C19orf12, STIMATE-MUSTN1, DENND5B, ZXDA, EPS15, USF1, ALKBH8, KRABD5, CROT, FGF2, BTBD3, SETMAR, BICD2, CPTP, BAZ2B, MIDN, H2BC13, PLD2, PPM1E, CLYBL, GPRASP3, PLXNA3, RCC1, SMC5, TNK2, CARNMT1, RNF111, ZNF84, ADAR, CYREN, EPG5, SPIN1, RRM2, ZBTB22, INTS5, GOLGB1, WSB2, SDF4, HLA-B, ZZEF1, SETX, SIM2, BEND6, ZDHHC20, TRIM52, TSHZ3, ATG16L1, ATP6V1E1, ANKRD52, SEPTIN10, RPTOR, ALG2, TLN1, CD2AP, ADAM23, RAPH1, RABGAP1, TP53INP1, ARL6IP6, WDFY1, SH3BGRL2, RPL37, ZNF215, PBOV1, KDM4D, SDHAF3, TBC1D15, ZNF624, PLEKHG1, EFCAB14, LLGL2, DOCK3, SLC25A19, INPP5K, NAB1, HMGN1, RBM6, KIAA0040, BRD3, MCMDC2, ADAM9, IKZF4, B3GNT5, AP4E1, RASA4, NOL11, CDK14, PFKFB2, SLC25A16, TCEAL8, SUV39H1, ASH2L, ZBTB6, HLA-C, CDKN2D, EGLN2, PPCS, MROH6, ARMCX6, SLC46A3, BRWD1, USP40, SESTD1, RGP1, TPRN, PROX1, DLX5, CLBA1, GALNT10, DSE, CNPY3, NYAP2, MFGE8, AKR7L, SRGAP2, COL4A4, FBXL20, TMEM116, PRRG1, ALDH3A1, GMDS, TRABD2A, ADAMTS5, CEP78, CHAC2, MBNL3, FBXL12, ERVMER34-1, MGST2, VSIG10L, SAMD8, TGFBR1, CALN1, IFNGR2, KLHDC9, ADAMTS18, ARNT2, FOXN3, CDK5RAP2, ZSWIM6, TBC1D12, ARFGAP1, LSM14B, SPATA6L, GSTM3, ABHD17B, ADIPOR2, MSR1, ZHX3, BMP2, CECR2, ZBTB37, RIC3, MTCP1, E2F7, SUB1, ACTR1B, SLC6A20, SH3BGRL, PIGV, ZDHHC24, FRMPD4, FBLN5, SP1, RASGEF1B, MAP3K3, ANKRD6, PAXBP1, CCDC186, DNAJC5, NPNT, SH3YL1, PAK4, IFT81, PDCD7, EAF2, VCPIP1, MON2, ITGAV, CCDC148, MLLT10, DIP2C, TECPR2, PSMC2, ANKS4B, ZYG11A, PIGO, PTER, LRP4, ARHGEF40, PBX3, SP110, SH3PXD2A, RPS6KC1, ZNF536, GOLM1, MAN1A1, CDC50B, PNPLA6, DUS4L, TNNI1, IGF2R, TMEM154, TGIF2, ZNF362, ASXL1, NGF, INO80E, EIF1AD, INPP4B, BSDC1, ADCK2, NLGN2, SLC25A42, LYPD6, RANBP9, ZNF805, RFTN1, CPD, ITPRIP, ITGA6, IQGAP3, ANKRD33B, TOR2A, CGA, CREBBP, HLCS, ATP2B4, MICU3, ANKRD18A, RAB5B, OXLD1, PAN2, B3GALNT2, TMUB1, POU2AF1, DNAJB2, GGT1, ENTPD7, ATF7IP, RCBTB1, MDGA1, ITSN1, ZFP91, PINK1, SLC25A15, CIZ1, ATG4A, TMEM115, CNEP1R1, SLC10A7, RASEF, TAF3, EME1, SURF4, PPP6R3, ADAMTS8, CAMSAP1, STUM, H3C7, LENG8, ZNF25, PLK2, DNAJB14, NSG1, SLC71A2, DNM1, S100A4, GPR19, CCP110, TMEM150C, PPP2R3A, PHTF1, CLK1, SLC25A30, PCDHGB4, TRIM2, ARRDC2, VCP, TRIM68, IL15RA, RNPEP, FOCAD, MRPL35, F8A2, SNAP47, DAPK3, FZD8, CCNG2, TGFB3, NEK5, HEATR5B, PDPK1, MRPL22, SUMO4, TBC1D10A, GPATCH1, NCKAP5, MPP1, ADNP, GSDME, PMF1, ZNF347, CHKA, EDEM1, MACO1, FRZB, COL4A6, ADAMTS9, CADM4, KIAA0753, LGALS3, MCOLN3, IRF2BP1, TIGD6, CAMK1D, CCNJL, SLC35G1, MTMR10, CDK20, APOC1, IRF2BP2, EEIG2, LPIN1, DCAF10, PACSIN2, BCL2L11, ASB7, CACNB3, ATP11A, SDK1, TUBG2, PAK1, R3HDM2, HOXB2, UNC13A, SMIM29

Column: 12864_2018_4810_MOESM4_ESM.xlsx-Diff_iso1-Additional_file_4_Table_S4_Isoform-_and_haplotype_specific_gene_enrichment_of_shared_DEGs_of_CCHCR1_cell_lines
Genes (367): RPS6KL1, CENPM, PRPF31, TAX1BP3, HUNK, NFKBIE, DPPA4, SCNM1, GADD45A, CTNNBL1, ABITRAM, CHMP4A, LGALS4, INTS9, CUTA, THBS1, RHOA, EXOC6, KIF1A, ADNP2, ZNF397, OSBPL3, ALG8, MCOLN1, SLC38A7, ELP3, NDE1, C9orf85, ZNF695, DLL1, MMP14, ATP9B, TM6SF1, MT2A, KIAA0825, EPN3, ZBTB12, ATRIP, PCK2, RFX7, OSGEP, PIP5K1A, ZNF14, NRDE2, CACTIN, NTM, TSLP, HYLS1, AMACR, KCTD16, ABCC10, TYW5, ZNF785, A4GALT, WDSUB1, COPS8, ERP29, RNF24, GINS4, GSTT2B, EIF4E2, C16orf95, LRATD2, MMAB, GSTZ1, ZNF233, SOCS3, TBC1D30, AKAP10, ATP6V1C1, MAP3K8, ZNF684, C8orf82, SLC37A2, GPC2, UST, PRRX2, NDRG4, E2F4, FZD5, SCYL3, PSMB5, PRDM2, RNF43, ZNF551, MCUB, FTL, NDUFS8, C2orf72, SPC24, GMPR2, ATP6V0D1, PAFAH1B3, ZNF879, LRRC49, SYNPO2, SLC25A35, MREG, FAM149B1, ZDHHC22, RRBP1, TIPE1, ARHGEF39, PLAGL1, RPL18, ATAD3C, LPAR4, GPATCH2L, ATP2A1, PSME2, PPP1R2, KCNK3, SAMD7, MED6, ETV3, TMEM79, TMEM182, TRAM2, PRKCSH, SCN2B, FIG4, SEPTIN6, ACTA1, EIF2A, ZNF584, GNB1L, CHST15, TARS2, ARRDC4, ACTG1, PPP1R14D, SPON1, HFE, EDEM2, PBDC1, ITFG1, TMEM109, STBD1, MRPL28, VPS37A, ZNF599, BAIAP2L1, TXNDC9, ZNF197, MUS81, MRPS7, JPT1, GRK4, ABCB9, SERPING1, TNFAIP8, ZNF630, DOCK4, POLR2L, BNIP3, PXYLP1, FEM1C, ZNF516, CHD6, PTGIS, G0S2, NUP35, CAGE1, ATPSCKMT, MBIP, MGAT4B, RAD1, ILDR1, IYD, COPRS, VPS33A, RTRAF, RPA2, FZD4, CCDC88C, IL33, FLNA, FBXO3, IDH3G, POLH, SPRY4, OAZ2, TTLL11, TMED10, LRRC2, ORC5, TMX1, ARL6, FPGT-TNNI3K, TMEM222, DAD1, HDGFL2, USP47, GEMIN7, SLC23A2, CDCA8, KRAS, PCBD1, CAMKV, SELENOT, ACTG2, TET2, ABHD8, IFITM1, CD8A, IGSF5, PTPN3, UBLCP1, ZBTB7C, PDE7A, CORO7-PAM16, TMCC1, TIMELESS, FBRS, ZSWIM1, TRIM6-TRIM34, JADE2, HSD17B11, COPS7B, RMI2, S100A7A, ARSJ, LAMA1, GFRA3, ZNF778, SYMPK, AGO3, WDFY3, INTS4, RGS14, IRF3, SLC6A9, TMEM242, GFPT2, MBD2, RGS20, STIM2, ING1, ZNF250, ZNG1F, DNAJC6, ZNF668, WDR91, SURF1, NUDT6, PSG4, KRT18, DNAAF10, COMMD4, VHLL, MED16, A2ML1, FKBP2, UBR3, TRAPPC14, TYMS, RPL28, TM2D1, GPRASP2, TAAR5, TMEM87A, ADAMTSL3, FIBIN, MRGBP, VENTX, FASTKD3, FUT8, SUMO3, MFN1, ZNF69, CAMKMT, MIMS1, SH3BP5L, MYO3A, DNAJC15, CFL2, TRIM66, MYH11, NUDT18, DSG3, RAB28, HROB, DEF6, GIGYF1, GPR63, CRYBB2, TRIM29, NAPB, RNF208, ERCC2, SOWAHD, SF3B4, ELF1, GABRB3, TTYH2, SLC4A1, GREP1, CEP170B, STXBP3, TROAP, C4orf36, TAGLN, IFIH1, HYAL1, TMEM179B, NUDT8, SEPTIN14, ILK, FKBPL, PDE8B, UBA5, PRKCB, GPX8, C3orf38, ZDHHC2, MAGI2, RAB13, SOX7, SMAP2, DHRS4L2, RBAK, SNCA, BEND2, MID2, ZNF625, SYVN1, PLD1, INAFM1, CCNB1, PAX5, CNIH1, PDIA3, ALDH1A3, LIN28A, ATP6V1D, METTL1, PRDM6, PFN4, FDX2, DCPH1, WDR83, IRX5, SPTSSA, CCNH, UQCR10, TTLL5, FMNL3, BHLHE41, BCAS2, DMKN, TRAF7, LFNG, MEIG1, SYBU, SLC39A8, ARF4, TAF13, FAM25A, EIF3I, RAD51B, NOL12, RRM2B, TSLIG3C, TANK, PSMC4, HOXB9, DIPK1B

Column: 12864_2018_4810_MOESM4_ESM.xlsx-Diff_iso3-Additional_file_4_Table_S4_Isoform-_and_haplotype_specific_gene_enrichment_of_shared_DEGs_of_CCHCR1_cell_lines
Genes (978): ATOSB, GALNT13, GALNT11, C1QBP, WAPL, PRKAR2A, PDE3B, UGP2, ZNF10, GPN2, RNASE4, WDR36, RSAD1, RPRD2, NSDHL, ANK2, PARP9, DENND6A, ZNF789, AMMECR1, KIFBP, TANC1, AKAP13, NIPAL3, PPP2R5E, SLC6A6, FBXL5, TRIM45, QSOX1, AURKC, SUMF2, TRIM11, NSUN2, RPL17, MIEF2, CSRNP3, BUD23, H2BC17, OXSR1, EFNB2, METTL14, LAMP2, ZNF432, KDM4A, STX1A, TRMU, PDCD5, EEF1D, SPR, FGFBP3, TLCD3A, CDK10, BACE2, ARMC3, FPGT, TBC1D24, ZFTA, ZNF43, NPLOC4, ZBED6, ERC1, HCRT, NUDC, PIP4P1, CCDC74B, DOCK9, SMG7, FBXO11, TCEAL9, BAMBI, PURA, TNFRSF1A, REEP1, ASF1B, SUCO, TSPAN7, THAP7, B4GALT4, SPG21, RDM1, OIP5, SMURF1, TMCO6, TMOD1, WDR37, WWC3, SLITRK4, OPRK1, SCAMP4, HSPE1-MOB4, SLC25A28, SIGMAR1, PLSCR4, SQOR, GPATCH8, SMOC1, POLI, S100PBP, TMED1, ZKSCAN8, MGARP, FAM241B, MBD3, RSPH3, BCAR1, CD9, TLE3, PHF20L1, FLNC, CRHR1, SLC3A2, HID1, MANEA, GPR160, DHX57, TCOF1, SRRM4, PAK1IP1, ARL8B, RUFY3, ADCY3, CTIF, SLITRK5, CD83, PIMREG, PPP2R2D, GARRE1, STK17A, RAP1GAP2, PDE4A, LARS1, RPS6KA3, AUTS2, CCDC146, XBP1, FOXO1, MLLT11, CELF2, NAP1L3, EIF2B2, SHISAL2B, ST3GAL3, MEX3A, RDH14, SPRED1, RAB1B, ASPH, ARMCX2, MYL12A, SF3A2, CCDC152, GLTP, PNPLA4, ANAPC4, MYCBP2, SRRD, CLN5, SETD1A, CENPA, RLN2, DUSP5, CASP9, RNF32, RCOR1, METRN, VIPR1, MPPE1, GLT8D1, SEC61A1, MATR3, PLTP, RBM38, RNGTT, PIK3AP1, AMOTL1, FBXO8, MTHFD2, SEC31B, SEC24D, DECR1, KCTD9, TMEM160, RPS27L, USP33, CCDC32, SLC6A15, VRK3, PIGU, AK1, ZPR1, CTSL, SMNDC1, TSTD1, GABRA5, ZNF596, SHMT2, FOXP4, SLC8A1, ACBD7, GABPB1, VPS39, TRIM9, HSPA4, DOK1, MRPS5, TIMM21, KCTD8, RIOX2, TRMT2B, FXR2, MAVS, ARHGAP8, SAT1, CCDC74A, ATXN1L, ZNF100, ARMCX3, L3HYPDH, ZNF526, SYP, TARBP1, TSNARE1, FBXW9, MATK, FIP1L1, RNF115, DLGAP1, QRFPR, PIWIL3, MAPK6, PRRT3, TCEAL7, CMBL, ZNF626, TRAPPC12, PILRB, ZNF649, LENG1, WWP1, GSTO1, PLAA, CAPG, TMTC1, MBOAT7, RPSA2, EHD3, PCM1, LYSMD1, PLEKHA8, WDR77, OCIAD2, FBN1, EIF4EBP2, CNN1, C12orf75, PFN2, UBXN2A, TOP1MT, NEFH, TTC1, EOLA1, DIS3, SEMA4G, NOP56, UBE2D2, PPFIA2, MEMO1, CYP1A2, RAB36, THEM4, RBM15, GOLIM4, PHYHD1, ITGAE, RAB23, NIFK, TMEM94, MOB1A, LAPTM4B, EPB41L5, INSM1, RPS17, CHMP2A, TFAP2A, CSNK1G1, ZXDC, SPG7, EPRS1, ATF4, VSIG10, PAPOLB, CRELD1, SDR39U1, FAXC, PLEKHA5, MINDY4, ZNF704, CES3, DBP, ZNF506, ENPP5, DPM2, RHOC, ERCC6L, NOP16, ATOH8, SERP1, KIZ, PDZD4, AP2A2, XRCC2, COA7, MALT1, WDR93, GDPD3, RABL6, TMSB15B, SLC16A4, PHACTR4, ZSCAN29, PADI2, H2BC12, AK3, GNG10, F2RL1, ZNF45, PCDH7, FADS3, RMND5B, NKAIN3, CACYBP, ARSB, UGDH, EEF2KMT, AGPAT5, ITGB1BP2, KHDC1, HCFC2, MANSC1, SEC61A2, RPS8, A1BG, BEX4, OGA, NMU, MXRA7, IGFBP7, LY6D, UNC45A, RAI2, PPRC1, CASTOR2, FRS2, TMEM35B, ZNF396, LY6G6D, PHLPP1, CXXC4, TPBG, DTNB, MAP3K2, ZNF337, SLIRP, TNFSF12-TNFSF13, CHMP2B, RAB11FIP2, C6orf89, KRT19, TMSB15A, MCC, AKR1C2, KMT5B, HIF1AN, CYB5B, CCDC30, JADE3, NCOA3, DCTN6, KLRG2, TSHZ1, TBXA2R, PHTF2, SFXN1, WNK3, DCBLD2, THAP10, SP4, LCAT, WASHC2C, L3MBTL3, ANKRD13C, TXNDC15, ZNF565, CTSD, C8orf48, PDCD2L, UHMK1, MIOS, SERF2, ACO1, AP3D1, TNFAIP8L2-SCNM1, FAAP20, ROCK2, CCT3, DYRK1B, TNFRSF10D, FBLIM1, RERE, PLXNA2, SLC61A1, GPATCH2, MAGED1, CATSPER2, PTCHD1, NEXMIF, ETF1, ANKRD34A, RGS16, HOOK3, ZNF74, ANKRD30BL, ATG3, POMK, FBXO32, NADK, NELFE, NHLRC3, GPANK1, GOLGA7, GEMIN4, DYNLRB1, CDKN2AIP, HAUS8, ARHGEF18, TRIM56, H2AC16, SNX25, CHST14, LOC728743, LNPEP, CYP27B1, TMEM203, DGCR6L, GLUD2, ZNF841, GPX4, CHAMP1, SYT1, ZBTB41, ARIH1, PIGP, PREX2, RARS1, CAP2, DCTPP1, MAP3K7, ASS1, IFT52, ABL2, COL4A5, CCL22, SMARCD2, GRAMD1A, RHBDD3, MARCKS, SLC39A14, NOMO1, ABRACL, KCNH5, PRMT2, ZNF768, INPP5A, UNC13B, NAGK, PRKD1, PIGA, APOF, LASP1, JMJD1C, PTGFR, GOLGA1, TBC1D9, FBXL19, PDE3A, PSMC3IP, DHCR24, TFPI, SH3GL3, UBL3, PEAK1, KDM5A, COPG2, NCAPG2, SGCB, INMT, PROSER3, PARG, ZNF254, HLA-DQB1, RPS23, ARMCX5, TMTC4, PSD3, LHFPL2, NEFL, ZNF148, RPL10L, EPM2AIP1, MZT1, XTBD1, DCTN3, BMAL1, IQCB1, SALL1, HELB, SLC25A40, PIK3CD, RASSF1, KDM1A, AHRR, UBE2H, VAT1, NR2F2, CLEC11A, NR2F1, KRT7, AKAP11, RPL34, PLPPR1, SELENOH, MSC, UBE2Q2, SDC4, RNF187, GAS1, SP100, CAPN1, INPP5F, PLAGL2, PHC1, PPM1D, RUNX3, HOXD10, TSPAN3, DYNC2I2, ELL, MLYCD, PIGS, AACS, TRIM32, LNX1, FEM1A, DRC8, UXS1, NHLRC1, CA5B, NEMP1, ESS2, PHAF1, PYCR1, TIRAP, POLR3G, TAL2, RFLNB, MTF2, TSPYL2, SPINDOC, XRCC3, SLFN12, UCK2, ZNF211, ESRRG, TRAF5, ACOT8, CEP83, MSRB3, EIF3B, ZDHHC16, RAP1A, STEAP1, CREBL2, SORD, MDGA2, NXN, BTRC, GPC4, C4orf33, F11R, RCE1, ZNF284, RBKS, PRKAB2, STX4, NEURL4, ZNF470, GRB7, MALSU1, CCDC85C, TSACC, NBN, RPL4, NFS1, RAP1GDS1, THAP8, C9orf72, PSMD3, SIGLEC11, USF2, PPFIA3, PHLDB1, ZUP1, SUDS3, SGSM2, CUEDC2, KHDRBS3, PFKM, EIF4A2, C8orf33, WDR5B, ZNF880, MCF2L, TM9SF1, ZNF229, MYORG, SUGP1, ARHGDIB, DERL3, NDUFV3, ALAS1, PTPRK, USO1, POLR3GL, ZIC5, SNX27, STK33, TEDC1, GNL3, SPARC, CNOT6L, FOXI3, JAKMIP2, STX3, UGT3A2, PTRH1, IQCK, ITGA7, EPHA3, MNT, STK36, MBOAT2, DHDH, SRP19, RTCA, C12orf57, RIC1, SHISA5, MRAS, FKTN, ORAI1, RASSF5, PLA2G6, SPATA6, TPGS1, NUP62CL, BOC, RAB10, TM7SF2, SLC25A53, COTL1, ZNF230, NBEAL2, HMX1, UQCC4, INSR, SLC1A5, CYB5A, SLC2A1, UBIAD1, ARMCX4, CAMKK2, CCDC47, SERGEF, CDK5RAP3, BBIP1, TIMM8A, RPUSD1, CYC1, SSBP4, TBCEL, NWD1, OSBPL2, MXD4, MTLN, CDH7, TRIM8, YDJC, ABTB1, MAN1B1, PPP4R4, TJP1, DOLPP1, AKTIP, SPECC1, NR2E1, AKAP1, TERT, ZNF527, CREB1, DAZAP2, DDAH1, MBNL2, TTC13, CPLANE2, RNFT2, ZFP1, LYRM7, IFI27L1, BUD13, REM2, ZNF518B, OSTF1, NAPA, KCNMB4, KBTBD12, TFPT, THUMPD2, PLIN2, WASHC4, THOC3, GPRC5C, FBXO4, PIK3R3, FARSA, IRF2BPL, ERAP2, AP3S1, ACVR2B, ZFYVE28, VARS1, SYT3, PPIP5K2, ZNF700, ZNF714, DOK6, CLEC2D, PLA2G7, HILPDA, PTGR1, FREM2, NPM3, SCN1B, PLPP6, USP30, LTBP3, SLC29A1, SERPINB1, KIF1C, RPS29, TMEM181, IFT80, HOXC10, CNPY4, HMGCL, PLBD1, DNAAF19, DERA, ATP1B1, BCL11B, TMEM53, ASH1L, GFPT1, ZNF33B, COQ4, HSPA2, DDX17, TMEM145, PDCD6, ZNF680, COX7C, CDC73, TIMP3, WBP2, MSMO1, SHANK2, ZNF431, VCPKMT, WDR47, ZNF598, RANBP1, CAMK4, TPCN2, SLC35D1, FLG, MLANA, ZMIZ2, PHC2, TRIM38, PRR16, VAMP8, STMN1, KRTDAP, SCAND1, CREG1, TCEAL6, ESRRA, NF1, DCAF5, TNRC18, RETREG1, EFNA4, CHST3, HLA-DOA, NSMCE3, MAN1A2, MEF2C, WBP4, RABL3, TACC1, MAD1L1, CALHM2, MEPCE, NHERF1, CLMP, TATDN1, BMP6, ARPC4, ETV6, BORCS8, ITPR3, NCBP3, PDSS1, CLCN7, INTS13, MINPP1, RNF2, ZNF214, CDKN2A, MAGED2, CTSV, GNAI2, AHNAK, STAG1, NHERF2, KCTD1, TTC27, CRIP1, ARRDC1, OXSM, AMN1, KCTD7, CDA, USP54, SLC41A1, DIRAS3, HSPD1, APPL2, DNA2, SPATA7, ZNF324, RAB11FIP1, ELAPOR1, BTBD10, ZNF836, TOGARAM1, TSPAN33, HSPA9, GDE1, CCBE1, S1PR3, B3GAT3, NDUFAF4, BEX2, DSP, EDRF1, EMILIN3, SRR, USP34, PHF1, CYTH2, DKC1, USP25, TRPV2, SERPINB6, SRF, DDX21, FLCN, EXOC3, EARS2, NDST2, RETREG2, TVP23C-CDRT4, DHFR2, EXOC4, ECT2, ADRA2C, WDR74, GPR12, GMCL2, EHBP1, PYCR3, AGPS, CDC23, HMGXB3, JAK1, PIAS1, NDUFAF6, RNF31, ADI1, PLD3, MRPL11, JTB, DNAJC2, SNIP1, STON2, CUEDC1, SPTLC2, ADISSP, SNX16, GAL, SALL2, NEDD8, MPND, TUT4, SMAD1, FAM53C, GALNT7, PITPNC1, PRTG, SBK1, GCAT, ATP8B2, DLG5, DLG1, MPDZ, SIAH1, GPNMB, URM1, DLG3, ATP6AP1, ATCAY, MOK, PDCL, VOPP1, NOTCH2, RUVBL1, NDC80, AEN, GOLGA5, NHP2, TLE2, SLC35B3, PFDN6, RELA, NEU1, FYCO1, UAP1L1, XPO5, SLC31A1, PTGES2, CDC27, KIAA0930, HOXA2, ARL17A, GPCPD1, PDE10A, SSX2B, RPS14, GET3, TOB1, ACAT2, HOXA3, NANOGNB, POM121C, TMEM39A, TCEAL1, TSPAN31, SETD1B
